Paper: PMC5517040 (part 4 of 40)
Gene lists read by software from the paper's tables and supplementary files (Rummagene). Names were converted to human gene symbols, whatever the organism studied; row order is not kept.

Column: pcbi.1005633.s004.xlsx-Table_S2-Unnamed_265
Caption: different, e.g., there were 1553 sDNB genes for adult s7, 696 for adult s5 (**S2 Table**)  sDNB and early-warning signals based on single sample.(XLSX)  Click here for additional data file
Genes (9): FEN1, GBP2, HNRNPH2, NMD3, HNRNPH1, CCR2, IFIT5, PSEN1, HNRNPC

Column: pcbi.1005633.s004.xlsx-Table_S2-Unnamed_266
Caption: different, e.g., there were 1553 sDNB genes for adult s7, 696 for adult s5 (**S2 Table**)  sDNB and early-warning signals based on single sample.(XLSX)  Click here for additional data file
Genes (9): FZD2, RB1, FXYD6, TASL, ATP6V1G1, NFIL3, EPPIN, MYO1B, AIM2

Column: pcbi.1005633.s004.xlsx-Table_S2-Unnamed_267
Caption: different, e.g., there were 1553 sDNB genes for adult s7, 696 for adult s5 (**S2 Table**)  sDNB and early-warning signals based on single sample.(XLSX)  Click here for additional data file
Genes (9): PLSCR2, APOBEC3G, CDH13, DNASE1L1, EPHB1, RASA2, CRK, USO1, GYG1

Column: pcbi.1005633.s004.xlsx-Table_S2-Unnamed_268
Caption: different, e.g., there were 1553 sDNB genes for adult s7, 696 for adult s5 (**S2 Table**)  sDNB and early-warning signals based on single sample.(XLSX)  Click here for additional data file
Genes (9): CISH, EFNA2, STX16, LILRA5, IL15RA, ISG15, UQCRB, OAS3, TLCD3A

Column: pcbi.1005633.s004.xlsx-Table_S2-Unnamed_269
Caption: different, e.g., there were 1553 sDNB genes for adult s7, 696 for adult s5 (**S2 Table**)  sDNB and early-warning signals based on single sample.(XLSX)  Click here for additional data file
Genes (9): FAR2, GSTK1, PDE4B, ERO1A, MAGT1, BAZ1A, LRP4, NXT2, ZFP30

Column: pcbi.1005633.s004.xlsx-Table_S2-Unnamed_270
Caption: different, e.g., there were 1553 sDNB genes for adult s7, 696 for adult s5 (**S2 Table**)  sDNB and early-warning signals based on single sample.(XLSX)  Click here for additional data file
Genes (9): CAP2, NDUFB7, VCPIP1, GRB2, DHRS12, ZNF91, PARP12, CCK, PSMF1

Column: pcbi.1005633.s004.xlsx-Table_S2-Unnamed_271
Caption: different, e.g., there were 1553 sDNB genes for adult s7, 696 for adult s5 (**S2 Table**)  sDNB and early-warning signals based on single sample.(XLSX)  Click here for additional data file
Genes (9): RIGI, AJAP1, RCAN1, TRIM22, CD69, CD164, ATF3, UBE2L6, OAS1

Column: pcbi.1005633.s004.xlsx-Table_S2-Unnamed_272
Caption: different, e.g., there were 1553 sDNB genes for adult s7, 696 for adult s5 (**S2 Table**)  sDNB and early-warning signals based on single sample.(XLSX)  Click here for additional data file
Genes (9): FBXW2, TOR1B, LST1, KCTD12, ZC3HAV1, PNP, SOBP, QPCT, HMMR

Column: pcbi.1005633.s004.xlsx-Table_S2-Unnamed_273
Caption: different, e.g., there were 1553 sDNB genes for adult s7, 696 for adult s5 (**S2 Table**)  sDNB and early-warning signals based on single sample.(XLSX)  Click here for additional data file
Genes (9): MYOF, PKD2L2, CERT1, TRIM38, KLHDC10, HMOX1, MYL6B, TNFRSF11A, CLTB

Column: pcbi.1005633.s004.xlsx-Table_S2-Unnamed_274
Caption: different, e.g., there were 1553 sDNB genes for adult s7, 696 for adult s5 (**S2 Table**)  sDNB and early-warning signals based on single sample.(XLSX)  Click here for additional data file
Genes (9): PFKFB3, PLAC8, HAX1, NUP214, SERPINA3, SGK3, BOLA1, NTRK1, UPP1

Column: pcbi.1005633.s004.xlsx-Table_S2-Unnamed_275
Caption: different, e.g., there were 1553 sDNB genes for adult s7, 696 for adult s5 (**S2 Table**)  sDNB and early-warning signals based on single sample.(XLSX)  Click here for additional data file
Genes (9): LGALS3BP, C3AR1, LMO2, RAP1GAP, PRDM1, KIF23, RFC2, RBCK1, PLSCR1

Column: pcbi.1005633.s004.xlsx-Table_S2-Unnamed_276
Caption: different, e.g., there were 1553 sDNB genes for adult s7, 696 for adult s5 (**S2 Table**)  sDNB and early-warning signals based on single sample.(XLSX)  Click here for additional data file
Genes (9): RIPK2, RMC1, CHRNB1, MS4A4A, MAD2L1, CIAO2B, SC5D, H2BC21, SCN3A

Column: pcbi.1005633.s004.xlsx-Table_S2-Unnamed_277
Caption: different, e.g., there were 1553 sDNB genes for adult s7, 696 for adult s5 (**S2 Table**)  sDNB and early-warning signals based on single sample.(XLSX)  Click here for additional data file
Genes (9): SZRD1, ARC, KPTN, YWHAZ, PIEZO2, UBE2W, MILR1, PPP1R3D, NLRP3

Column: pcbi.1005633.s004.xlsx-Table_S2-Unnamed_278
Caption: different, e.g., there were 1553 sDNB genes for adult s7, 696 for adult s5 (**S2 Table**)  sDNB and early-warning signals based on single sample.(XLSX)  Click here for additional data file
Genes (9): FLVCR2, UBFD1, LAMTOR3, SERPINB10, TRIM14, SAMHD1, HINT1, AIM2, PARP12

Column: pcbi.1005633.s004.xlsx-Table_S2-Unnamed_279
Caption: different, e.g., there were 1553 sDNB genes for adult s7, 696 for adult s5 (**S2 Table**)  sDNB and early-warning signals based on single sample.(XLSX)  Click here for additional data file
Genes (9): SP100, IRF7, FGB, KCND1, TK2, TNR, DOK5, PSMB8, GADD45GIP1

Column: pcbi.1005633.s004.xlsx-Table_S2-Unnamed_280
Caption: different, e.g., there were 1553 sDNB genes for adult s7, 696 for adult s5 (**S2 Table**)  sDNB and early-warning signals based on single sample.(XLSX)  Click here for additional data file
Genes (9): TAP1, ORM2, ARSB, TMEM126B, CTBP1, FXR1, RBM12B, MED21, FKBP1B

Column: pcbi.1005633.s004.xlsx-Table_S2-Unnamed_281
Caption: different, e.g., there were 1553 sDNB genes for adult s7, 696 for adult s5 (**S2 Table**)  sDNB and early-warning signals based on single sample.(XLSX)  Click here for additional data file
Genes (9): ADD2, CD52, BATF3, LOXL2, ZNF430, GK, SAP30, RAB5A, SERPING1

Column: pcbi.1005633.s004.xlsx-Table_S2-Unnamed_282
Caption: different, e.g., there were 1553 sDNB genes for adult s7, 696 for adult s5 (**S2 Table**)  sDNB and early-warning signals based on single sample.(XLSX)  Click here for additional data file
Genes (9): PLSCR1, MBD2, GJA1, ZNF14, PARP12, CASP5, USP25, AHCY, RFPL2

Column: pcbi.1005633.s004.xlsx-Table_S2-Unnamed_283
Caption: different, e.g., there were 1553 sDNB genes for adult s7, 696 for adult s5 (**S2 Table**)  sDNB and early-warning signals based on single sample.(XLSX)  Click here for additional data file
Genes (9): IL10RB, LGALS9, PPME1, IFIT3, RBBP9, TOR1AIP1, SRPK1, STX18, SERPINB9

Column: pcbi.1005633.s004.xlsx-Table_S2-Unnamed_284
Caption: different, e.g., there were 1553 sDNB genes for adult s7, 696 for adult s5 (**S2 Table**)  sDNB and early-warning signals based on single sample.(XLSX)  Click here for additional data file
Genes (9): PHTF2, CTSS, OIP5, EPB41L3, NFIL3, MOB1A, SPTLC2, NKX6-1, CCNJ

Column: pcbi.1005633.s004.xlsx-Table_S2-Unnamed_285
Caption: different, e.g., there were 1553 sDNB genes for adult s7, 696 for adult s5 (**S2 Table**)  sDNB and early-warning signals based on single sample.(XLSX)  Click here for additional data file
Genes (9): LPAR6, C1GALT1C1, PTP4A1, GCA, B4GALT5, STAT2, DUSP6, CEMIP, IL1B

Column: pcbi.1005633.s004.xlsx-Table_S2-Unnamed_286
Caption: different, e.g., there were 1553 sDNB genes for adult s7, 696 for adult s5 (**S2 Table**)  sDNB and early-warning signals based on single sample.(XLSX)  Click here for additional data file
Genes (9): TBCC, SOD2, TPI1, ARPC1A, PSMB8, ZBTB7C, LGR4, PSEN2, MINDY2

Column: pcbi.1005633.s004.xlsx-Table_S2-Unnamed_287
Caption: different, e.g., there were 1553 sDNB genes for adult s7, 696 for adult s5 (**S2 Table**)  sDNB and early-warning signals based on single sample.(XLSX)  Click here for additional data file
Genes (9): STATH, CDC25C, SLC2A11, ANKFY1, IFITM3, UGCG, TAP2, CASP7, OAS1

Column: pcbi.1005633.s004.xlsx-Table_S2-Unnamed_288
Caption: different, e.g., there were 1553 sDNB genes for adult s7, 696 for adult s5 (**S2 Table**)  sDNB and early-warning signals based on single sample.(XLSX)  Click here for additional data file
Genes (9): IL15, ACSL3, HSPA13, SHFL, SLC6A20, AHCY, ARSL, BIRC5, ENTPD1

Column: pcbi.1005633.s004.xlsx-Table_S2-Unnamed_289
Caption: different, e.g., there were 1553 sDNB genes for adult s7, 696 for adult s5 (**S2 Table**)  sDNB and early-warning signals based on single sample.(XLSX)  Click here for additional data file
Genes (9): LDLR, IFITM1, CASP8, PLSCR1, C5, NOP10, GFRA1, PSPH, OAS1

Column: pcbi.1005633.s004.xlsx-Table_S2-Unnamed_290
Caption: different, e.g., there were 1553 sDNB genes for adult s7, 696 for adult s5 (**S2 Table**)  sDNB and early-warning signals based on single sample.(XLSX)  Click here for additional data file
Genes (9): TMEM123, IL1B, PHF11, ATP5F1C, TRIM29, NRIP1, DUSP21, H3C2, TNFSF8

Column: pcbi.1005633.s004.xlsx-Table_S2-Unnamed_291
Caption: different, e.g., there were 1553 sDNB genes for adult s7, 696 for adult s5 (**S2 Table**)  sDNB and early-warning signals based on single sample.(XLSX)  Click here for additional data file
Genes (9): ERP29, TLE2, DOCK4, KDELR2, BCL10, PPP2R5A, GTPBP1, SDC2, SLC27A3

Column: pcbi.1005633.s004.xlsx-Table_S2-Unnamed_292
Caption: different, e.g., there were 1553 sDNB genes for adult s7, 696 for adult s5 (**S2 Table**)  sDNB and early-warning signals based on single sample.(XLSX)  Click here for additional data file
Genes (9): TSPAN6, AMFR, PDCD4, DAPP1, MS4A4A, SRBD1, FEM1C, CST2, VCPIP1

Column: pcbi.1005633.s004.xlsx-Table_S2-Unnamed_293
Caption: different, e.g., there were 1553 sDNB genes for adult s7, 696 for adult s5 (**S2 Table**)  sDNB and early-warning signals based on single sample.(XLSX)  Click here for additional data file
Genes (9): PSEN1, PLSCR1, FA2H, RALB, AKIRIN1, CDC40, CD86, MAGI1, IPO4

Column: pcbi.1005633.s004.xlsx-Table_S2-Unnamed_294
Caption: different, e.g., there were 1553 sDNB genes for adult s7, 696 for adult s5 (**S2 Table**)  sDNB and early-warning signals based on single sample.(XLSX)  Click here for additional data file
Genes (9): MAFB, LSM3, SERPING1, TGS1, FKBP15, TRPM4, GAL, CBX3, YKT6

Column: pcbi.1005633.s004.xlsx-Table_S2-Unnamed_295
Caption: different, e.g., there were 1553 sDNB genes for adult s7, 696 for adult s5 (**S2 Table**)  sDNB and early-warning signals based on single sample.(XLSX)  Click here for additional data file
Genes (9): C1GALT1, SLC31A1, AP2S1, LAMC1, ZNF292, CLIC4, MAD2L1BP, GADD45B, ZBTB7C

Column: pcbi.1005633.s004.xlsx-Table_S2-Unnamed_296
Caption: different, e.g., there were 1553 sDNB genes for adult s7, 696 for adult s5 (**S2 Table**)  sDNB and early-warning signals based on single sample.(XLSX)  Click here for additional data file
Genes (9): VAMP3, GOLM1, KCNA5, TOP2A, RBBP4, CALD1, PSMB10, GK, RIGI

Column: pcbi.1005633.s004.xlsx-Table_S2-Unnamed_297
Caption: different, e.g., there were 1553 sDNB genes for adult s7, 696 for adult s5 (**S2 Table**)  sDNB and early-warning signals based on single sample.(XLSX)  Click here for additional data file
Genes (9): OAS1, SMARCD3, FKBP4, FGL2, GCNT1, AKR7A3, RGS1, ETV3, DMAC2L

Column: pcbi.1005633.s004.xlsx-Table_S2-Unnamed_298
Caption: different, e.g., there were 1553 sDNB genes for adult s7, 696 for adult s5 (**S2 Table**)  sDNB and early-warning signals based on single sample.(XLSX)  Click here for additional data file
Genes (9): HERC6, ELF1, SLC27A5, TMEM50B, NAGK, RAB29, GALNT3, FXYD6, CCNA2

Column: pcbi.1005633.s004.xlsx-Table_S2-Unnamed_299
Caption: different, e.g., there were 1553 sDNB genes for adult s7, 696 for adult s5 (**S2 Table**)  sDNB and early-warning signals based on single sample.(XLSX)  Click here for additional data file
Genes (9): CTRL, CKB, TEX13B, PRRG4, OASL, TMEM123, ZNF267, TLR5, RAB27A

Column: pcbi.1005633.s004.xlsx-Table_S2-Unnamed_300
Caption: different, e.g., there were 1553 sDNB genes for adult s7, 696 for adult s5 (**S2 Table**)  sDNB and early-warning signals based on single sample.(XLSX)  Click here for additional data file
Genes (9): CIAO2B, TMEM51, NOP53, HSP90B1, NKIRAS2, LYRM1, MX1, MAFB, UFL1

Column: pcbi.1005633.s004.xlsx-Table_S2-Unnamed_301
Caption: different, e.g., there were 1553 sDNB genes for adult s7, 696 for adult s5 (**S2 Table**)  sDNB and early-warning signals based on single sample.(XLSX)  Click here for additional data file
Genes (9): HBD, SECTM1, QKI, TFPI2, CLEC7A, RUBCN, NCKAP1L, DCLK1, IL15

Column: pcbi.1005633.s004.xlsx-Table_S2-Unnamed_302
Caption: different, e.g., there were 1553 sDNB genes for adult s7, 696 for adult s5 (**S2 Table**)  sDNB and early-warning signals based on single sample.(XLSX)  Click here for additional data file
Genes (9): PDE6B, RDX, RIGI, PFDN4, CD2AP, IRF1, GBP1, CUL1, PJA2

Column: pcbi.1005633.s004.xlsx-Table_S2-Unnamed_303
Caption: different, e.g., there were 1553 sDNB genes for adult s7, 696 for adult s5 (**S2 Table**)  sDNB and early-warning signals based on single sample.(XLSX)  Click here for additional data file
Genes (9): SQOR, UTY, FZD2, PELI1, HES2, WSB1, SLCO4A1, PSME2, SSNA1

Column: pcbi.1005633.s004.xlsx-Table_S2-Unnamed_304
Caption: different, e.g., there were 1553 sDNB genes for adult s7, 696 for adult s5 (**S2 Table**)  sDNB and early-warning signals based on single sample.(XLSX)  Click here for additional data file
Genes (9): FSTL1, C1QB, CAPZA2, ZNF124, LMO2, RBCK1, SPATS2L, COQ10B, NDUFB6

Column: pcbi.1005633.s004.xlsx-Table_S2-Unnamed_305
Caption: different, e.g., there were 1553 sDNB genes for adult s7, 696 for adult s5 (**S2 Table**)  sDNB and early-warning signals based on single sample.(XLSX)  Click here for additional data file
Genes (9): IFIH1, NT5DC2, DNAJB14, RMND5B, SLC6A15, CREG1, ATOX1, DEGS1, RSAD2

Column: pcbi.1005633.s004.xlsx-Table_S2-Unnamed_306
Caption: different, e.g., there were 1553 sDNB genes for adult s7, 696 for adult s5 (**S2 Table**)  sDNB and early-warning signals based on single sample.(XLSX)  Click here for additional data file
Genes (9): MCM4, RMND1, OAS3, IGFLR1, NOL4, ICAM4, COMMD9, KPNB1, STX17

Column: pcbi.1005633.s004.xlsx-Table_S2-Unnamed_307
Caption: different, e.g., there were 1553 sDNB genes for adult s7, 696 for adult s5 (**S2 Table**)  sDNB and early-warning signals based on single sample.(XLSX)  Click here for additional data file
Genes (9): CMKLR1, CLIC4, RSAD2, CRK, MAN1A1, ACOT9, DKK3, CAT, CAPG

Column: pcbi.1005633.s004.xlsx-Table_S2-Unnamed_308
Caption: different, e.g., there were 1553 sDNB genes for adult s7, 696 for adult s5 (**S2 Table**)  sDNB and early-warning signals based on single sample.(XLSX)  Click here for additional data file
Genes (9): DEGS1, HPSE, ARGLU1, RANBP17, SCG3, ASPM, GYG1, CYBC1, RTCB

Column: pcbi.1005633.s004.xlsx-Table_S2-Unnamed_309
Caption: different, e.g., there were 1553 sDNB genes for adult s7, 696 for adult s5 (**S2 Table**)  sDNB and early-warning signals based on single sample.(XLSX)  Click here for additional data file
Genes (9): CD46, PEA15, GAS7, STX7, DUSP9, FCF1, IFI44, ZNF22, PGAP1

Column: pcbi.1005633.s004.xlsx-Table_S2-Unnamed_310
Caption: different, e.g., there were 1553 sDNB genes for adult s7, 696 for adult s5 (**S2 Table**)  sDNB and early-warning signals based on single sample.(XLSX)  Click here for additional data file
Genes (9): MOCOS, PTP4A1, SLC31A2, HERC5, PDK1, PLXNB2, ATP6V1E1, GMPPA, IFITM3

Column: pcbi.1005633.s004.xlsx-Table_S2-Unnamed_311
Caption: different, e.g., there were 1553 sDNB genes for adult s7, 696 for adult s5 (**S2 Table**)  sDNB and early-warning signals based on single sample.(XLSX)  Click here for additional data file
Genes (9): REL, DDX60, GPER1, TAP1, NFIB, DNAJC7, MT1M, USP15, SP140

Column: pcbi.1005633.s004.xlsx-Table_S2-Unnamed_312
Caption: different, e.g., there were 1553 sDNB genes for adult s7, 696 for adult s5 (**S2 Table**)  sDNB and early-warning signals based on single sample.(XLSX)  Click here for additional data file
Genes (9): BLTP1, SUPT4H1, FIBP, CYBB, CASP1, CMTR1, PSEN1, TAF9B, CNOT7

Column: pcbi.1005633.s004.xlsx-Table_S2-Unnamed_313
Caption: different, e.g., there were 1553 sDNB genes for adult s7, 696 for adult s5 (**S2 Table**)  sDNB and early-warning signals based on single sample.(XLSX)  Click here for additional data file
Genes (9): ATOX1, MT1HL1, PSMA3, GNS, STK3, IFI16, DENND1A, TBCCD1, ALB

Column: pcbi.1005633.s004.xlsx-Table_S2-Unnamed_314
Caption: different, e.g., there were 1553 sDNB genes for adult s7, 696 for adult s5 (**S2 Table**)  sDNB and early-warning signals based on single sample.(XLSX)  Click here for additional data file
Genes (9): TFF1, CPQ, TYMP, PAH, TRA2A, SLC14A1, MARCO, DNPEP, TAP1

Column: pcbi.1005633.s004.xlsx-Table_S2-Unnamed_315
Caption: different, e.g., there were 1553 sDNB genes for adult s7, 696 for adult s5 (**S2 Table**)  sDNB and early-warning signals based on single sample.(XLSX)  Click here for additional data file
Genes (8): TLR8, TMCO1, CA1, CCL8, NRIP3, MRPL12, SUPT4H1, CD164

Column: pcbi.1005633.s004.xlsx-Table_S2-Unnamed_316
Caption: different, e.g., there were 1553 sDNB genes for adult s7, 696 for adult s5 (**S2 Table**)  sDNB and early-warning signals based on single sample.(XLSX)  Click here for additional data file
Genes (9): FAM8A1, PMAIP1, C1GALT1C1, KIAA0040, FAM111A, CRBN, CWF19L1, COL6A3, ASGR2

Column: pcbi.1005633.s004.xlsx-Table_S2-Unnamed_317
Caption: different, e.g., there were 1553 sDNB genes for adult s7, 696 for adult s5 (**S2 Table**)  sDNB and early-warning signals based on single sample.(XLSX)  Click here for additional data file
Genes (9): HERC5, XAF1, STBD1, PML, DSC2, ATP5PO, NOD1, TRIM26, RBPMS

Column: pcbi.1005633.s004.xlsx-Table_S2-Unnamed_318
Caption: different, e.g., there were 1553 sDNB genes for adult s7, 696 for adult s5 (**S2 Table**)  sDNB and early-warning signals based on single sample.(XLSX)  Click here for additional data file
Genes (9): FAM76A, NKAPD1, CD40, STOML1, RP2, NHEJ1, HERC5, SERTAD3, HSPE1

Column: pcbi.1005633.s004.xlsx-Table_S2-Unnamed_319
Caption: different, e.g., there were 1553 sDNB genes for adult s7, 696 for adult s5 (**S2 Table**)  sDNB and early-warning signals based on single sample.(XLSX)  Click here for additional data file
Genes (9): DAPP1, OAS3, SRBD1, C1GALT1, EIF3B, APOBEC3B, TDRD7, ITIH3, HSPA8

Column: pcbi.1005633.s004.xlsx-Table_S2-Unnamed_320
Caption: different, e.g., there were 1553 sDNB genes for adult s7, 696 for adult s5 (**S2 Table**)  sDNB and early-warning signals based on single sample.(XLSX)  Click here for additional data file
Genes (9): FLVCR2, TFAM, ZNF24, GORASP1, RPA3, PGGT1B, HBG2, NECTIN2, VPS9D1

Column: pcbi.1005633.s004.xlsx-Table_S2-Unnamed_321
Caption: different, e.g., there were 1553 sDNB genes for adult s7, 696 for adult s5 (**S2 Table**)  sDNB and early-warning signals based on single sample.(XLSX)  Click here for additional data file
Genes (9): MEIS2, C1orf216, OAS1, TLR8, AGPAT3, BRSK2, TXNDC9, MED28, NT5M

Column: pcbi.1005633.s004.xlsx-Table_S2-Unnamed_322
Caption: different, e.g., there were 1553 sDNB genes for adult s7, 696 for adult s5 (**S2 Table**)  sDNB and early-warning signals based on single sample.(XLSX)  Click here for additional data file
Genes (9): PLAAT4, SECTM1, LMAN2, GORASP1, CDK1, IFI44, TMCO1, TLR7, PLAGL1

Column: pcbi.1005633.s004.xlsx-Table_S2-Unnamed_323
Caption: different, e.g., there were 1553 sDNB genes for adult s7, 696 for adult s5 (**S2 Table**)  sDNB and early-warning signals based on single sample.(XLSX)  Click here for additional data file
Genes (8): MX1, TLR1, MEF2A, C1GALT1C1, DAPP1, PDCD10, PSME2, TOR1A

Column: pcbi.1005633.s004.xlsx-Table_S2-Unnamed_324
Caption: different, e.g., there were 1553 sDNB genes for adult s7, 696 for adult s5 (**S2 Table**)  sDNB and early-warning signals based on single sample.(XLSX)  Click here for additional data file
Genes (9): PRRX1, FOXM1, PSENEN, CALHM2, MYG1, CARS2, CITED2, PGK1, LIAS

Column: pcbi.1005633.s004.xlsx-Table_S2-Unnamed_325
Caption: different, e.g., there were 1553 sDNB genes for adult s7, 696 for adult s5 (**S2 Table**)  sDNB and early-warning signals based on single sample.(XLSX)  Click here for additional data file
Genes (9): SASH1, ING3, TRANK1, CLIC1, IFIT1, KANSL1L, PDCD10, HSPA4L, TAS2R3

Column: pcbi.1005633.s004.xlsx-Table_S2-Unnamed_326
Caption: different, e.g., there were 1553 sDNB genes for adult s7, 696 for adult s5 (**S2 Table**)  sDNB and early-warning signals based on single sample.(XLSX)  Click here for additional data file
Genes (9): CARS2, MAPK8IP1, RBM12B, DNAJC7, LGMN, LAMTOR2, MTHFD2, EDEM2, PSME2

Column: pcbi.1005633.s004.xlsx-Table_S2-Unnamed_327
Caption: different, e.g., there were 1553 sDNB genes for adult s7, 696 for adult s5 (**S2 Table**)  sDNB and early-warning signals based on single sample.(XLSX)  Click here for additional data file
Genes (9): RBP4, SCN3A, UEVLD, CTSV, ZNF586, SIDT2, MYD88, DMAC2L, MLX

Column: pcbi.1005633.s004.xlsx-Table_S2-Unnamed_328
Caption: different, e.g., there were 1553 sDNB genes for adult s7, 696 for adult s5 (**S2 Table**)  sDNB and early-warning signals based on single sample.(XLSX)  Click here for additional data file
Genes (9): FADS2, ERLIN1, COL4A2, EPHB1, WDR48, NFIL3, TMEM260, SNX3, CNIH4

Column: pcbi.1005633.s004.xlsx-Table_S2-Unnamed_329
Caption: different, e.g., there were 1553 sDNB genes for adult s7, 696 for adult s5 (**S2 Table**)  sDNB and early-warning signals based on single sample.(XLSX)  Click here for additional data file
Genes (9): SIL1, APOL3, SNX10, CUX1, GPR75, SHFL, REEP4, TFEC, MRPL17

Column: pcbi.1005633.s004.xlsx-Table_S2-Unnamed_330
Caption: different, e.g., there were 1553 sDNB genes for adult s7, 696 for adult s5 (**S2 Table**)  sDNB and early-warning signals based on single sample.(XLSX)  Click here for additional data file
Genes (9): PERP, RO60, PHLDA2, H4C3, IFI44, AZI2, TRIM21, TMEM260, TOR1A

Column: pcbi.1005633.s004.xlsx-Table_S2-Unnamed_331
Caption: different, e.g., there were 1553 sDNB genes for adult s7, 696 for adult s5 (**S2 Table**)  sDNB and early-warning signals based on single sample.(XLSX)  Click here for additional data file
Genes (9): SNX16, DOCK4, AMBRA1, PPEF1, POLR2C, POLR3G, CA9, BTK, MSR1

Column: pcbi.1005633.s004.xlsx-Table_S2-Unnamed_332
Caption: different, e.g., there were 1553 sDNB genes for adult s7, 696 for adult s5 (**S2 Table**)  sDNB and early-warning signals based on single sample.(XLSX)  Click here for additional data file
Genes (9): MMP1, BAK1, NUP50, GPD2, SCNM1, UBFD1, DUSP5, CD40, VRK2

Column: pcbi.1005633.s004.xlsx-Table_S2-Unnamed_333
Caption: different, e.g., there were 1553 sDNB genes for adult s7, 696 for adult s5 (**S2 Table**)  sDNB and early-warning signals based on single sample.(XLSX)  Click here for additional data file
Genes (9): PDE4B, CNIH4, GIMAP4, PSTPIP2, TENT5A, GNAI3, UBFD1, DESI2, ACOX2

Column: pcbi.1005633.s004.xlsx-Table_S2-Unnamed_334
Caption: different, e.g., there were 1553 sDNB genes for adult s7, 696 for adult s5 (**S2 Table**)  sDNB and early-warning signals based on single sample.(XLSX)  Click here for additional data file
Genes (9): MAFB, RPLP1, CNP, CTSL, CTRL, GCNT2, LSM4, MAP3K5, MILR1

Column: pcbi.1005633.s004.xlsx-Table_S2-Unnamed_335
Caption: different, e.g., there were 1553 sDNB genes for adult s7, 696 for adult s5 (**S2 Table**)  sDNB and early-warning signals based on single sample.(XLSX)  Click here for additional data file
Genes (9): SNX2, NUDT3, UPP1, SECTM1, CYP2J2, COXFA4, STAB1, CHEK1, DVL1

Column: pcbi.1005633.s004.xlsx-Table_S2-Unnamed_336
Caption: different, e.g., there were 1553 sDNB genes for adult s7, 696 for adult s5 (**S2 Table**)  sDNB and early-warning signals based on single sample.(XLSX)  Click here for additional data file
Genes (9): EPCAM, FUT4, LAMTOR5, PMAIP1, FAS, ATP5MF, TGM3, IFITM1, KMO

Column: pcbi.1005633.s004.xlsx-Table_S2-Unnamed_337
Caption: different, e.g., there were 1553 sDNB genes for adult s7, 696 for adult s5 (**S2 Table**)  sDNB and early-warning signals based on single sample.(XLSX)  Click here for additional data file
Genes (9): PSME1, CCL7, CEPT1, MSTN, MUC1, CNIH4, GALNT3, MRPS18A, SEC24D

Column: pcbi.1005633.s004.xlsx-Table_S2-Unnamed_338
Caption: different, e.g., there were 1553 sDNB genes for adult s7, 696 for adult s5 (**S2 Table**)  sDNB and early-warning signals based on single sample.(XLSX)  Click here for additional data file
Genes (9): IFIT1, F2RL1, SOCS1, HTR1A, KCNMB1, P3H2, SLC22A3, GNG7, SLC7A2

Column: pcbi.1005633.s004.xlsx-Table_S2-Unnamed_339
Caption: different, e.g., there were 1553 sDNB genes for adult s7, 696 for adult s5 (**S2 Table**)  sDNB and early-warning signals based on single sample.(XLSX)  Click here for additional data file
Genes (9): RNASE2, IFT38, PPP1R3C, TLR5, CMC2, SCARF1, IFI44, MRPL33, SRBD1

Column: pcbi.1005633.s004.xlsx-Table_S2-Unnamed_340
Caption: different, e.g., there were 1553 sDNB genes for adult s7, 696 for adult s5 (**S2 Table**)  sDNB and early-warning signals based on single sample.(XLSX)  Click here for additional data file
Genes (9): DESI1, PSMB9, IFT52, CXCL2, SAMHD1, DBI, GAS6, CNIH4, EDEM2

Column: pcbi.1005633.s004.xlsx-Table_S2-Unnamed_341
Caption: different, e.g., there were 1553 sDNB genes for adult s7, 696 for adult s5 (**S2 Table**)  sDNB and early-warning signals based on single sample.(XLSX)  Click here for additional data file
Genes (9): SLC12A3, AKAP11, CTRL, RNF31, PPP4R2, MAPKAP1, ASGR1, BLOC1S1, GPRC5A

Column: pcbi.1005633.s004.xlsx-Table_S2-Unnamed_342
Caption: different, e.g., there were 1553 sDNB genes for adult s7, 696 for adult s5 (**S2 Table**)  sDNB and early-warning signals based on single sample.(XLSX)  Click here for additional data file
Genes (9): TBC1D8B, RGL1, IFI44, LNPEP, DYNLT1, DPPA4, XIAP, SNRPD3, ZSCAN5A

Column: pcbi.1005633.s004.xlsx-Table_S2-Unnamed_343
Caption: different, e.g., there were 1553 sDNB genes for adult s7, 696 for adult s5 (**S2 Table**)  sDNB and early-warning signals based on single sample.(XLSX)  Click here for additional data file
Genes (9): DESI2, SNTB1, CCR2, ABTB2, RALB, S100A12, C6orf62, APOL2, NT5DC2

Column: pcbi.1005633.s004.xlsx-Table_S2-Unnamed_344
Caption: different, e.g., there were 1553 sDNB genes for adult s7, 696 for adult s5 (**S2 Table**)  sDNB and early-warning signals based on single sample.(XLSX)  Click here for additional data file
Genes (9): SRPX, ZCCHC2, SCARF1, CTSS, PTPRO, NUDT1, LAIR1, VMP1, IGFBP1

Column: pcbi.1005633.s004.xlsx-Table_S2-Unnamed_345
Caption: different, e.g., there were 1553 sDNB genes for adult s7, 696 for adult s5 (**S2 Table**)  sDNB and early-warning signals based on single sample.(XLSX)  Click here for additional data file
Genes (9): CELSR2, TMEM140, IDH2, LTBR, RGL1, NSL1, TSNAX, OTOF, NR1H3

Column: pcbi.1005633.s004.xlsx-Table_S2-Unnamed_346
Caption: different, e.g., there were 1553 sDNB genes for adult s7, 696 for adult s5 (**S2 Table**)  sDNB and early-warning signals based on single sample.(XLSX)  Click here for additional data file
Genes (9): DDX60, SPATA2L, PIM2, PSMA4, TIMM17B, KLHDC10, TBC1D2B, MAGT1, ISG15

Column: pcbi.1005633.s004.xlsx-Table_S2-Unnamed_347
Caption: different, e.g., there were 1553 sDNB genes for adult s7, 696 for adult s5 (**S2 Table**)  sDNB and early-warning signals based on single sample.(XLSX)  Click here for additional data file
Genes (9): LGALS3BP, BMX, ASB13, ATP6V1E1, SLC31A2, P2RY14, LRRTM4, APOC3, CCT2

Column: pcbi.1005633.s004.xlsx-Table_S2-Unnamed_348
Caption: different, e.g., there were 1553 sDNB genes for adult s7, 696 for adult s5 (**S2 Table**)  sDNB and early-warning signals based on single sample.(XLSX)  Click here for additional data file
Genes (9): IRF2, MRPL24, TANK, TDRD7, GDE1, IL15, MED6, SERPINB2, PTPRC

Column: pcbi.1005633.s004.xlsx-Table_S2-Unnamed_349
Caption: different, e.g., there were 1553 sDNB genes for adult s7, 696 for adult s5 (**S2 Table**)  sDNB and early-warning signals based on single sample.(XLSX)  Click here for additional data file
Genes (9): ZC3HAV1, BUB1B, CORO2A, NIP7, SLC12A8, GMFG, RHBDF2, CFD, CLIC1

Column: pcbi.1005633.s004.xlsx-Table_S2-Unnamed_350
Caption: different, e.g., there were 1553 sDNB genes for adult s7, 696 for adult s5 (**S2 Table**)  sDNB and early-warning signals based on single sample.(XLSX)  Click here for additional data file
Genes (9): TRIP6, SCARF1, TIGD6, SNRPF, TLR8, IRF2, RTCB, SDHC, SERINC1

Column: pcbi.1005633.s004.xlsx-Table_S2-Unnamed_351
Caption: different, e.g., there were 1553 sDNB genes for adult s7, 696 for adult s5 (**S2 Table**)  sDNB and early-warning signals based on single sample.(XLSX)  Click here for additional data file
Genes (9): RNFT1, C1D, BAMBI, SLC6A12, SLA, TAS2R3, GDF15, STX16, DYNLT3

Column: pcbi.1005633.s004.xlsx-Table_S2-Unnamed_352
Caption: different, e.g., there were 1553 sDNB genes for adult s7, 696 for adult s5 (**S2 Table**)  sDNB and early-warning signals based on single sample.(XLSX)  Click here for additional data file
Genes (9): SDF2L1, SLC31A1, CDC20, HINT1, CRISP2, CHMP5, RB1CC1, SCUBE2, PSMB10

Column: pcbi.1005633.s004.xlsx-Table_S2-Unnamed_353
Caption: different, e.g., there were 1553 sDNB genes for adult s7, 696 for adult s5 (**S2 Table**)  sDNB and early-warning signals based on single sample.(XLSX)  Click here for additional data file
Genes (8): ZNF562, ABT1, IRF1, ZCCHC2, RRAS, IFI44L, TRAP1, ATF6
